Gene lists read by software from the paper's tables and supplementary files (Rummagene). Names were converted to human gene symbols, whatever the organism studied; row order is not kept.

Genes (53): ABRACL, ACYP2, ANP32A, ARPC1B, AVEN, CADPS, CCDC86, CELSR3, CPEB4, CPLX2, CPS1, CRACD, CREM, CTNNAL1, DIAPH3, DSC2, ENSA, EXOSC3, FNIP2, GINS4, GNG2, GNG4, HAUS8, IGF2BP1, ITFG1, KCNH8, KIRREL1, LIN28B, MAP3K1, NOVA2, NSG1, NUFIP1, PAWR, PCSK1N, PIK3CA, PLA2G3, PLK3, RAB27A, RASL12, RTL8C, SELENBP1, SETBP1, SLC4A8, SOX4, SRGAP1, STMN4, TICRR, TLCD3B, TMEM216, TMEM243, TRPC3, TUBB3, ZNF827
Column: pone.0142693.s005.docx-0-SLC16A1
Caption: separate from NPs and iPSCs. Horizontal axis shows genes used for clustering in the **S2 Table**  List of genes included for generation of clustering heat map in Fig 4B.The genes that were identified to be differentially expressed in neurons (E and L) from NP are listed in this table. The genes are listed in the order generated by hierarchical clustering in the heat map.(DOCX)  Click here for additional data file

Genes (54): ACVR1B, AGPAT3, AIF1L, ATP6V1G2, BTBD10, C14orf39, CCDC160, CDC14B, CDKN2C, CEP170, CYRIA, DAZAP1, DNAJB5, DTL, ELAVL4, FXN, GEMIN4, GNG3, GPC2, HEATR5B, HMGA2, IFT74, ITPRIPL2, JPT1, JUN, KIF5A, KLHL35, KLHL42, LARP4, LIN28A, MANEAL, MCCC2, MGST1, MTMR9, NET1, NFIB, PGBD5, PGM2, PKP4, RAB6B, RAD51, RND3, RUNDC3A, SMARCD2, SMC1A, SNX18, SVOP, TAGLN3, TET2, TEX30, TM6SF2, TPM2, UACA, UBR3
Column: pone.0142693.s005.docx-0-RBPMS

Genes (55): ABCG1, ABHD5, ACSL6, ACSS3, ADGRG1, ATCAY, ATP1B1, BMPR2, CEP15, CEP152, CRMP1, CTDSPL, CYBA, DCC, DIP2C, DYNC1LI2, EVL, FGF9, G2E3, GALM, GAP43, GDAP1L1, GGA2, GSTA4, HLA-DPB1, HMGA1, HS2ST1, ITGB8, KIF20B, MAP6, MCM4, MYT1, NCAPH, NR2C1, PAICS, PLEKHA6, PLSCR1, PRTG, PSME4, PTGIS, ROR2, RTN1, RUFY2, SALL4, SKP2, SS18L1, STK3, SYT4, TMEM268, TPM1, TRIM52, TUBD1, WEE1, ZC2HC1A, ZNF217
Column: pone.0142693.s005.docx-0-DPPA4

Genes (54): ABCC4, ACTR1A, AFDN, ANAPC16, ARAP3, BCL11A, BRIP1, BRWD1, CDC25A, COQ9, CTIF, DIMT1, EIF1, ELAVL1, ELAVL3, EPHB4, EPOP, GJA1, GLI3, GNL1, GULP1, HCFC2, IKBIP, INSM1, JAK1, KIF1A, LIN7A, LUZP1, MALT1, METTL13, MVB12B, NBEA, NCAM1, NDRG4, OIP5, PDE5A, PGM2L1, PTPN13, RGMB, RREB1, SLC26A6, SLC43A3, SMARCD3, SNRNP48, SRRM4, ST8SIA2, STMN2, TAPT1, TERF2IP, TGIF1, TRIP10, UGDH, WDFY3, ZNF215
Column: pone.0142693.s005.docx-0-CTSC

Genes (55): ANKH, ARID3B, ASCL1, ATL1, BCL2L12, CENPK, DCAF5, DISP2, DPF1, ERF, FAM220A, FANCI, FARP1, FBLN7, GDI1, GJC1, GLMP, GPD2, GSE1, H2AC25, HEPH, IMPA2, INA, KIF5C, KLC1, LYST, MAN2B1, MAP2K6, MYLK, NAA15, NFASC, NKAIN3, NOL4, NOTCH2, PCSK2, PDZD4, PIK3C2A, PIMREG, PYM1, REST, RTN2, RUFY3, RUNX1T1, SLC31A1, SLC35G1, SLC50A1, SMARCA2, STX12, TEAD2, TP53INP2, TRAPPC6B, TRIM36, UHRF1, ZBTB41, ZDHHC20
Column: pone.0142693.s005.docx-0-KCNK5

Genes (54): ACSL1, ANKS1B, ARK2C, ASB8, ASPM, C1RL, CA3, CAMK1D, CAMK2N2, CCDC150, CHD3, CKS1B, CLTB, CMTM3, CNTN1, CREB3L2, CSNK1E, DLL3, DNAAF9, F2RL2, FAM13C, FANCD2, FBXO11, FEZ1, FSD1L, GPM6A, H2BC21, HAT1, HDGF, KCNQ2, KIAA0930, LPP, MGME1, NACAD, NMNAT2, NRG3, NSMCE4A, PIP5K1B, PLIN2, PPP1R21, PXDN, RAB6A, RANGRF, RBMS1, RPAP3, SHPK, SLC25A37, SRGAP3, ST18, STIL, TBC1D1, THSD7A, TRAK2, YES1
Column: pone.0142693.s005.docx-0-LYN

Genes (53): AAK1, AIRIM, APLF, ARHGAP21, C14orf132, CELF3, CELF6, CLIC1, COMMD3, CYYR1, DCLK1, DDX10, DNMBP, DYNC1H1, EED, EMP2, EPB41L2, GDAP1, GPC3, GTF3C2, HAUS6, HEATR1, HELLS, KIF14, KIFAP3, KLF3, LBH, LCOR, LOXL2, LTBP3, LYAR, MEAF6, MFAP2, MIS18A, NAPG, PKIA, PTP4A1, PTX3, RABGAP1L, RAD51AP1, RECQL, REM2, RGS2, RIIAD1, RPS6KA2, SHD, SLC24A3, SMIM8, SP1, SYNJ2, TMEM135, VAMP2, WDR47
Column: pone.0142693.s005.docx-0-GNAS-AS1

Genes (53): ABAT, ANLN, AP1S2, AP3B2, APLP1, ATP11A, AURKA, CCDC138, CD200, CDC14A, CLASP2, CNR1, CSRNP3, CYFIP1, DCAF13, DCTN3, DEPDC1, DERA, ELAVL2, EML4, GADD45G, GALNT12, GPX8, HIP1, KLF7, LGALS8, METRN, MIS18BP1, MTBP, NRIP1, NUP205, ORC2, ORC6, PCBP4, PCTP, PHF13, PHF20L1, POU2F2, POU6F1, PPFIA2, PUM3, RALGAPA1, SLC43A2, SPAG5, STX7, SYT1, TAOK3, TMEM121B, TOX, UBE2Q2, VASH2, ZMIZ2, ZNF25
Column: pone.0142693.s005.docx-0-RNF135

Genes (54): ACAP3, AK1, ALDH3A2, ANKRD50, ARID3A, B3GALNT2, B4GALNT1, BICD1, CBX2, CDC7, CDKN2D, CYFIP2, DCP2, DCX, DIRAS2, DNAJC2, ECT2, FBXL16, FBXW7, GPR137C, HK2, HYCC2, INAVA, ITGA5, ITSN1, KIF16B, KLF13, MAP1B, MASTL, MCM3, NOVA1, NSD2, PACS2, PARP6, PCGF5, PGRMC2, PNMA2, POLR3K, PPM1K, PRKD3, PSD2, PTBP1, RAB2B, RNF41, RPS6KL1, SHANK2, SLC44A5, SLC45A3, SNAP23, SPAG9, SPDL1, SUN2, YAP1, ZNF516
Column: pone.0142693.s005.docx-0-ST6GAL1

Genes (53): ACTL6B, AKAP6, ASPH, BCAT1, BICRAL, BMPR1A, BRSK2, COL9A1, DLAT, DNAJC15, DNAJC18, DUSP23, DUSP8, EIF4E, FANCB, FBRSL1, GNAI1, GSK3B, KATNAL1, KIF1B, LMNB1, LRCH3, LXN, MAGT1, MARK1, MCM8, MTFR2, NAPB, NEDD4, NEFL, PARD6A, PARPBP, PDE1A, PKN3, PLK4, RAB39B, RFC5, RTL5, SHMT1, SLC16A14, SLC25A13, SMAP2, SPHK1, STAM2, STMN3, SWAP70, SYNJ1, TCF3, TMEM123, TTLL4, WSB2, ZNF536, ZNF540
Column: pone.0142693.s005.docx-0-B3GNT2

Genes (33): AKT2, AKT3, ARHGEF11, ARHGEF15, ARHGEF7, ARPC5, BMP2, CXCL12, ERBB2, GNAL, GNB5, ITGA4, ITGA7, ITGA9, ITGAM, ITGB8, KRAS, MRAS, MYL6B, NRP2, PAK4, PIK3C2B, PXN, ROCK2, SDCBP, SEMA4A, SEMA4F, SEMA5A, SRGAP3, TUBA1A, TUBB6, VEGFA, VEGFC
Column: pone.0142693.s006.docx-0-PIK3CD
Caption: neurons than in NPs. Horizontal axis shows genes used for clustering as listed in **S3 Table**  List of genes included for generation of clustering heat map of axonal guidance.The table lists genes of axonal guidance defined from IPA, which were used for the generation of the heat map in Fig 4C.(DOCX)  Click here for additional data file

Genes (33): ABL1, ADAM10, ADAM11, ADAM8, ARHGEF12, ARHGEF6, BMP5, CFL2, EPHA4, EPHA7, GLI3, GNAI1, ITGB4, KLC1, MKNK1, NCK2, NFAT5, NRP1, PIK3R1, PIK3R4, PIK3R5, PLCB3, PLXNA2, PLXNC1, RAF1, RAP1B, RND1, ROBO1, SEMA4B, SRGAP2, TUBA1C, TUBB1, WNT8A
Column: pone.0142693.s006.docx-0-EPHA1

Genes (33): ABLIM2, CDK5, CRK, EFNA3, EFNA5, EFNB1, EPHA3, EPHB4, FZD1, GLIS2, GNAS, GNB1L, GNG12, GRB2, ITGA2B, ITGA6, ITGB2, ITSN1, MAPK1, MYL12B, NTN1, PAK2, PFN4, PIK3C3, PIK3R2, PPP3R1, PTK2, RAP1A, TUBA1B, WAS, WNT1, WNT16, WNT3
Column: pone.0142693.s006.docx-0-PDGFA

Genes (33): ADAM12, ADAM17, ADAM22, ARPC2, BMP1, CFL1, EPHA10, EPHA8, EPHB6, FZD6, GNA13, GNAI3, GNG11, GNG4, GSK3B, ITGA8, ITGAL, MAP2K1, MICAL1, PDGFD, PPP3CB, PRKAG1, PRKAR1A, PRKCA, ROBO3, RRAS2, SHC1, SLIT3, SOS1, UNC5D, WASL, WNT5B, WNT7B
Column: pone.0142693.s006.docx-0-GNA14

Genes (33): ACTR2, ADAM19, ADAM21, ADAM23, BMP10, BMP8B, EFNA2, EFNA4, EFNB3, EPHA2, EPHA6, FARP2, FZD8, GNA12, MAP2K2, NGFR, PAK3, PIK3C2A, PIK3R3, PLCB1, PLXNB2, RRAS, RTN4, SEMA3C, SEMA3E, SHH, STK36, SUFU, TUBB, TUBG1, UNC5C, VASP, WNT7A
Column: pone.0142693.s006.docx-0-SEMA6A

Genes (33): ADAM29, ADAM9, AKT1, ARPC1B, BAIAP2, EFNB2, EPHB3, FZD2, FZD5, GIT1, GNAI2, GNAO1, GNAQ, GNB1, GNG5, GNG7, HHIP, LIMK1, MYL10, MYL11, MYL6, MYL9, PLXND1, PRKACB, PRKAR1B, PTPN11, RAC3, SEMA3F, SLIT2, TUBB2A, WIPF1, WNT10B, WNT6
Column: pone.0142693.s006.docx-0-TUBA4A

Genes (33): ADAM28, CRKL, CXCR4, DPYSL2, FZD7, GLI2, GNA15, GNB4, ITGA10, ITGA11, ITGB1, MAPK3, MYL1, NCK1, NTNG1, NTRK2, PAK5, PDGFB, PFN1, PFN2, PRKACA, PRKAR2B, PRKCB, PRKD1, ROBO2, RTN4R, SEMA3D, SEMA4D, SEMA6B, SMO, SOS2, TUBB3, WNT4
Column: pone.0142693.s006.docx-0-PRKCH

Genes (32): ABLIM3, BDNF, BMP7, CDC42, EIF4E, FYN, FZD3, FZD4, GNB2, GNG2, ITGA2, ITGB6, LRRC4C, MYL4, MYL5, NFATC1, PAK6, PGF, PLXNA1, PLXNA3, PPP3CA, PRKCG, PRKCQ, RAC1, RASA1, RGS3, RHOA, SDC2, SEMA3A, SEMA4C, SEMA6D, ZNF875
Column: pone.0142693.s006.docx-0-RAC2

Genes (32): ACTR3, ADAM18, ARPC1A, ARPC3, DCC, DOCK1, DPYSL5, EPHA5, EPHB1, FZD10, GNG3, HERC2, HRAS, ITGA1, ITGB5, KALRN, LINGO1, MAG, MYL12A, NFATC3, NFATC4, NGEF, NTRK3, PLCB4, PPP3R2, PRKAG2, PRKAR2A, ROCK1, SEMA4G, SRGAP1, TUBB2B, WNT8B
Column: pone.0142693.s006.docx-0-PIK3CB

Genes (32): ABLIM1, ARPC4, ARPC5L, ATM, EGF, EPHB2, GNA11, GNAZ, GNB3, ITGA5, ITGAE, ITGAV, ITGB3, L1CAM, LIMK2, NGF, NRAS, NTF3, PAK1, PDGFC, PIK3CA, PIK3R6, PPP3CC, PRKD3, PTCH1, RASSF5, RHOD, SHANK2, UNC5B, WNT2B, WNT5A, WNT9A
Column: pone.0142693.s006.docx-0-PRKCI

Genes (29): ANK3, BCL11B, CACNA1B, CACNA1C, CACNA1D, CACNA1E, DLX2, FOXG1, GABRA1, GABRB2, GABRG2, GAD1, GLI3, GRIA1, GRIA2, GRIN1, GRIN2A, GRIN2B, GRIN2C, GRIN2D, MAP2, PAX6, POU5F1, PPP1R1B, SLC17A7, SYN1, SYP, TENM4, TUBB3
Column: pone.0142693.s004.docx-1-Gene
Caption: primers, except for PAX6, FLK1 and GATA2 which are listed in Part A of **S1 Table**  List of TaqMan probes used for quantitative RT-PCR.Gene expression was measured by quantitative RT-PCR using (A) Custom Primer probes designed by Primer3 with indicated annealing temperatures, or (B) pre-designed TaqMan® probes (Life Technologies).(DOCX)  Click here for additional data file

Genes (12): BCL11B, CACNA1B, CACNA1D, CACNA1E, GRIN1, GRIN2A, GRIN2B, GRIN2C, GRIN2D, POU5F1, PPP1R1B, SLC17A7
Column: pone.0142693.s004.docx-1-Alternative_Name

Paper: PMC4640865
